Paper: PMC9357071
Gene lists read by software from the paper's tables and supplementary files (Rummagene). Names were converted to human gene symbols, whatever the organism studied; row order is not kept.

Column: v1.xml-Table_1-Symbol
Genes (48): ABCA1 ABCA10 ABCA12 ABCA13 ABCA2 ABCA3 ABCA4 ABCA5 ABCA6 ABCA7 ABCA8 ABCA9 ABCB1 ABCB10 ABCB11 ABCB4 ABCB5 ABCB6 ABCB7 ABCB8 ABCB9 ABCC1 ABCC10 ABCC11 ABCC12 ABCC2 ABCC3 ABCC4 ABCC5 ABCC6 ABCC8 ABCC9 ABCD1 ABCD2 ABCD3 ABCD4 ABCE1 ABCF1 ABCF2 ABCF3 ABCG1 ABCG2 ABCG4 ABCG5 ABCG8 CFTR TAP1 TAP2

Column: v1.xml-Table_1-Other_name
Genes (25): ABCA4 ABCA7 ABCB10 ABCB4 ABCB6 ABCB7 ABCB8 ABCB9 ABCC12 ABCC3 ABCC4 ABCC5 ABCC8 ABCD1 ABCD3 ABCD4 ABCE1 ABCF1 ABCG1 ABCG2 ABCG4 CFTR PGP TAP1 TAP2

Column: v1.xml-Table_3-Symbol
Genes (16): ABCA1 ABCA4 ABCA7 ABCA8 ABCB1 ABCB5 ABCC1 ABCC11 ABCC4 ABCC5 ABCC9 ABCF1 ABCF2 ABCG2 ABCG5 ABCG8
